Paper: PMC7298317
Gene lists read by software from the paper's tables and supplementary files (Rummagene). Names were converted to human gene symbols, whatever the organism studied; row order is not kept.

Column: BMRI2020-5304578.nxml--Gene_name
Caption: In total, 97**3**MYOM2CCL14PPARGC1ALUMFABP4SMIM17FUT2GPR20HCRTCOL1A2SCN5ASRPK3CCDC144NLCROCC2SLC18A1OXCT2PLSCR2BTN1A1HYDINHSPB9
Genes (19): BTN1A1, CCL14, COL1A2, CROCC2, FABP4, FUT2, GPR20, HCRT, HSPB9, HYDIN, LUM, MYOM2, OXCT2, PLSCR2, PPARGC1A, SCN5A, SLC18A1, SMIM17, SRPK3
